Gene lists read by software from the paper's tables and supplementary files (Rummagene). Names were converted to human gene symbols, whatever the organism studied; row order is not kept.

Genes (6): CCR7, FAS, IKZF1, IL7R, LEF1, TCF7
Column: 12915_2025_2484_MOESM1_ESM.pdf-8-IFNG

Genes (27): B3GAT1, CCL5, CD28, CDKN2A, CMC1, CX3CR1, FAS, FCGR3A, FGFBP2, FOXP1, GNLY, KLRG1, NKG7, NPM1, PABPC1, PRF1, SMAD2, SMAD3, SMAD4, SMAD7, TGFB1, TGFBR1, TGFBR2, TGFBR3, XCL1, ZEB1, ZEB2
Column: 12915_2025_2484_MOESM1_ESM.pdf-12-Unnamed_0

Genes (25): CCL5, CCR7, CD27, CD28, CX3CR1, FCGR3A, FGFBP2, FOXP1, GNLY, GZMB, KLRG1, LEF1, NKG7, PABPC1, PRF1, SMAD2, SMAD4, SMAD7, TCF7, TGFB1, TGFBR1, TGFBR2, XCL1, ZEB1, ZEB2
Column: 12915_2025_2484_MOESM1_ESM.pdf-12-TGFBR3

Genes (1471): A1BG, AAK1, ABCA1, ABCF1, ABCG1, ABHD17A, ABI1, ABI3, ABLIM1, ABRACL, ABTB1, ACAP1, ACAP2, ACIN1, ACP1, ACTB, ACTG1, ACTN1, ACTN4, ADAR, ADD3, ADGRE5, ADGRG1, ADIPOR1, ADK, ADRM1, ADSL, ADSS2, AHNAK, AIDA, AIF1, AIP, AKAP13, AKAP9, AKIRIN1, AKIRIN2, AKNA, ALKBH7, ALOX5AP, ANAPC16, ANKHD1, ANKRD11, ANKRD12, ANKRD44, ANP32A, ANP32B, ANTKMT, ANXA1, ANXA11, ANXA2, ANXA2R, ANXA5, AP1M1, AP3M2, AP3S1, APBA2, APBB1, APBB1IP, APEX1, APMAP, APOBEC3G, APOL3, APOL6, APRT, AQP3, ARAP2, AREG, ARF1, ARF6, ARFGAP3, ARGLU1, ARHGAP15, ARHGAP30, ARHGAP45, ARHGAP9, ARHGDIA, ARHGEF1, ARHGEF3, ARHGEF7, ARID4B, ARID5A, ARID5B, ARIH2, ARL4A, ARL4C, ARL6IP1, ARL6IP4, ARL6IP5, ARMH1, ARPC1B, ARPC2, ARPC5, ARPC5L, ARRB2, ARRDC2, ASH1L, ATF7IP, ATF7IP2, ATG2A, ATIC, ATM, ATP1A1, ATP1B3, ATP2B1, ATP2B4, ATP5F1A, ATP5F1C, ATP5F1D, ATP5F1E, ATP5IF1, ATP5MC1, ATP5MC2, ATP5MC3, ATP5ME, ATP5MF, ATP5MG, ATP5MJ, ATP5PF, ATP6V0B, ATP6V0C, ATP6V0D1, ATP6V0E1, ATP6V0E2, ATP6V1G1, ATP8A1, ATXN10, ATXN2L, ATXN7, ATXN7L3B, B2M, B3GNT2, B4GALT1, BACH1, BACH2, BANF1, BAZ2A, BCL11B, BCL2, BCL2L11, BCL3, BCL7B, BCLAF1, BDP1, BEX2, BEX3, BEX4, BHLHE40, BIN1, BIN2, BIRC2, BIRC3, BIRC6, BLTP1, BMAL1, BORCS5, BRD2, BSG, BST2, BTF3, BTG1, BTG2, BTG3, BTN3A2, BUB3, BUD31, BZW1, BZW2, C12orf57, C12orf75, C1QBP, C1orf21, CALM1, CALM2, CALM3, CALR, CAMK4, CAP1, CAPN2, CAPZA1, CAPZB, CARD16, CARS1, CASP4, CASP8, CAST, CBLB, CBX3, CCDC107, CCDC12, CCDC57, CCDC66, CCDC85B, CCDC88C, CCL4, CCL4L2, CCL5, CCM2, CCND2, CCND3, CCNDBP1, CCNH, CCNI, CCNL1, CCR6, CCR7, CCS, CCSER2, CCT2, CCT3, CCT4, CCT8, CD164, CD247, CD27, CD28, CD300A, CD3D, CD3E, CD3G, CD4, CD44, CD46, CD52, CD55, CD6, CD63, CD69, CD7, CD74, CD82, CD83, CD8A, CD8B, CD96, CD99, CDC25B, CDC42EP3, CDC42SE2, CDK17, CDKN1A, CDKN1B, CDKN2D, CEBPB, CEBPD, CELF2, CEMIP2, CENPC, CENPK, CEP350, CEP57, CERK, CFL1, CFLAR, CHCHD10, CHD1, CHD2, CHD3, CHIC2, CHMP7, CHST11, CHST12, CHURC1, CIB1, CITED2, CLDND1, CLEC2B, CLIC1, CLIC3, CLK1, CLNS1A, CLTB, CMC1, CMC2, CMTM6, CMTM7, CNIH1, CNN2, CNOT2, CNOT6L, CNOT7, CNPPD1, CNPY3, CNST, COA1, COMMD6, COPA, COPE, COPS8, CORO1A, CORO1B, COTL1, COX4I1, COX6B1, COX6C, COX7A2L, COX7C, CPNE1, CPSF6, CRBN, CREM, CRIP1, CRIP2, CRLF3, CRTAP, CRTC3, CRY1, CSK, CSNK1D, CSRNP1, CST7, CSTB, CTLA4, CTSA, CTSC, CTSD, CTSW, CUTA, CXCR3, CXCR4, CYBA, CYC1, CYCS, CYLD, CYRIB, CYTH1, CYTIP, DAD1, DAP3, DAXX, DBF4, DBI, DCK, DCP2, DCTN3, DDHD1, DDIT3, DDIT4, DDOST, DDT, DDX17, DDX18, DDX24, DDX39A, DDX3X, DDX3Y, DDX46, DDX5, DDX6, DDX60, DEF6, DEGS1, DENND2D, DENR, DERL1, DGKA, DGKZ, DHPS, DHRS7, DHX36, DIAPH1, DIP2A, DNAJA1, DNAJB1, DNAJB14, DNAJB6, DNAJB9, DNAJC1, DNAJC15, DNAJC3, DNAJC4, DNPH1, DOCK10, DOCK8, DOK2, DRAP1, DSTN, DUSP1, DUSP10, DUSP2, DUSP4, DYNC1H1, DYNLRB1, DYNLT1, EEF1A1, EEF1B2, EEF1G, EEF2, EEIG1, EFHD2, EIF1, EIF2A, EIF2S2, EIF2S3, EIF3A, EIF3D, EIF3E, EIF3G, EIF3H, EIF3K, EIF3L, EIF3M, EIF4A1, EIF4A2, EIF4A3, EIF4B, EIF4G2, EIF5B, ELF1, ELL2, ELOVL5, EMB, EMC3, EMC7, EMD, EML4, EMP3, ENC1, ENO1, EPB41, EPC1, ERN1, ERP29, ESD, ESYT1, ETF1, ETFB, ETS1, ETV3, EVI2B, EVL, EWSR1, EZR, F2R, FAAP20, FAM107B, FAM133B, FAM177A1, FAM32A, FAS, FAU, FBL, FBXO7, FCGR3A, FCMR, FGFBP2, FHIP2A, FIS1, FKBP11, FKBP1A, FKBP2, FKBP5, FLNA, FLT3LG, FMNL1, FNBP1, FNBP4, FNTA, FOS, FOSB, FOSL2, FOXN3, FOXP1, FOXP3, FTH1, FURIN, FUS, FXYD5, FYB1, FYN, G3BP1, G3BP2, GABARAPL1, GABPB1, GADD45B, GAPDH, GATA3, GBP2, GBP4, GBP5, GCC2, GCHFR, GDI1, GDI2, GIMAP1, GIMAP2, GIMAP4, GIMAP7, GLG1, GLIPR1, GLIPR2, GLRX, GLTP, GLUL, GMFG, GNA13, GNAI3, GNAS, GNB2, GNG2, GNG5, GNL1, GNLY, GOLGA4, GOLGB1, GPCPD1, GPR132, GPR183, GPR65, GPRIN3, GPSM3, GPX1, GPX4, GRAMD1A, GRAP2, GRB2, GSPT1, GSTK1, GSTP1, GTF2I, GTF3A, GTF3C1, GUK1, GYG1, GYPC, GZMA, GZMB, GZMH, GZMK, GZMM, H1-10, H1-2, H1-4, H2AX, H2AZ2, H3-3B, H4C3, HAUS3, HBP1, HCLS1, HCST, HDAC2, HDDC2, HECTD1, HELZ, HERC1, HERC5, HERPUD1, HERPUD2, HIF1A, HINT1, HLA-A, HLA-B, HLA-C, HLA-DPA1, HLA-DPB1, HLA-DQA1, HLA-DQB1, HLA-DRA, HLA-DRB1, HLA-DRB5, HLA-E, HLA-F, HMGA1, HMGB1, HMGB2, HMGN1, HMGN3, HMOX2, HNRNPA1, HNRNPA2B1, HNRNPAB, HNRNPDL, HNRNPH1, HNRNPK, HNRNPL, HNRNPLL, HNRNPUL1, HOPX, HSD17B11, HSP90AA1, HSP90AB1, HSP90B1, HSPA5, HSPB1, HSPD1, HSPE1, HSPH1, HUWE1, ICAM2, ICOS, ID2, IDH2, IDI1, IDS, IER2, IER5, IFI16, IFI6, IFIH1, IFIT1, IFIT2, IFIT3, IFITM1, IFITM2, IFNAR2, IFNGR1, IFRD1, IGBP1, IKZF1, IKZF3, IL10RA, IL16, IL21R, IL27RA, IL2RA, IL2RB, IL32, IL4R, IL6ST, IL7R, IMPDH2, INO80D, INPP4B, INPP5D, IQGAP1, IQGAP2, IRF1, IRF2BP2, ISCA1, ISG15, ISG20, ITCH, ITGA4, ITGA5, ITGA6, ITGAL, ITGB1, ITGB2, ITGB7, ITK, ITM2A, ITPKB, ITSN2, IVNS1ABP, JAK1, JAK3, JMJD1C, JMJD6, JOSD1, JUN, JUNB, JUND, KAT6A, KCNA3, KDM2A, KDM2B, KDM5A, KDM6A, KDM6B, KHDRBS1, KIF5B, KLF10, KLF12, KLF2, KLF6, KLHL24, KLRB1, KLRC1, KLRD1, KLRG1, KMT2A, KMT2C, KMT2E, KRAS, KTN1, LAG3, LAMTOR4, LAP3, LAPTM4A, LAPTM5, LARS1, LAT, LBH, LCK, LCP1, LCP2, LDHA, LDHB, LDLRAP1, LEF1, LEPROTL1, LETMD1, LGALS1, LGALS3, LIMD2, LITAF, LMAN2, LMNA, LNPEP, LPIN2, LPXN, LRP10, LRRFIP1, LRRN3, LSM14A, LSM2, LSM4, LSM5, LSM7, LSP1, LSR, LTA4H, LTB, LUC7L2, LUC7L3, LY6E, LY9, LYAR, LYST, MACF1, MAD1L1, MAFF, MAGOH, MAL, MAML2, MAN2A1, MAP1LC3B, MAP2K3, MAP2K7, MAP3K1, MAP3K8, MAPK1IP1L, MAPRE1, MAPRE2, MARCKSL1, MAT2B, MATK, MAX, MAZ, MBNL1, MBP, MCL1, MCUB, MDM4, MED15, MFNG, MGAT1, MGAT4A, MGST3, MIA3, MICOS10, MIDN, MIEN1, MIER1, MIF, MLLT3, MPHOSPH8, MRPL10, MRPL14, MRPL22, MRPS21, MRPS24, MRPS5, MSL3, MSN, MT2A, MTERF4, MTFP1, MTPN, MTRFR, MX1, MYADM, MYBL1, MYC, MYCBP2, MYDGF, MYH9, MYL12B, MYL6, MYLIP, MYO1F, MYO1G, MZT2A, N4BP2L1, N4BP2L2, N4BP3, NAA16, NAA50, NACA, NAP1L1, NAP1L4, NAPA, NARF, NCF1, NCKAP1L, NCOA7, NCOR1, NCOR2, NCR3, NDEL1, NDFIP1, NDUFA12, NDUFA3, NDUFB1, NDUFB2, NDUFB3, NDUFB5, NDUFB7, NDUFC1, NDUFS2, NDUFS8, NECAP2, NEDD9, NELL2, NFATC2, NFE2L2, NFKB1, NFKB2, NFKBIA, NFKBIB, NFKBIZ, NHERF1, NHP2, NIBAN1, NINJ1, NIPBL, NKG7, NKTR, NLRP1, NME2, NONO, NOP53, NOSIP, NPM1, NR1D2, NR3C1, NR4A2, NR4A3, NRBP1, NSA2, NSD3, NSMCE1, NT5C, NUCB2, NUDCD2, NUFIP2, NUP58, NUP98, NUTF2, NXT1, OAS2, OASL, OAZ1, OCIAD2, ODC1, ODF2L, OGA, OGDH, OGT, OLA1, OPTN, ORAI1, ORMDL3, OSBPL8, OSTC, OSTF1, OTULIN, OTULINL, OXA1L, OXLD1, OXNAD1, P2RY10, P2RY8, P4HB, PA2G4, PABPC1, PABPC4, PAFAH1B1, PAG1, PARP8, PASK, PAXX, PBX4, PBXIP1, PCBP1, PCBP2, PCED1B, PCGF5, PCM1, PCMTD2, PCSK7, PDCD2, PDCD4, PDE3B, PDE4B, PDE4D, PDIA3, PDIA6, PECAM1, PELI1, PER1, PERP, PFKFB3, PFN1, PGAM1, PGK1, PGLS, PHB1, PHB2, PHC3, PHF1, PHF14, PHF20L1, PHF3, PHIP, PICALM, PIGT, PIH1D1, PIK3CD, PIK3IP1, PIK3R1, PIK3R5, PIM1, PIM2, PIM3, PITPNC1, PKM, PKN2, PLAAT4, PLAC8, PLCG1, PLEC, PLEK, PLEKHA2, PLEKHF1, PLIN2, PLK3, PLP2, PMAIP1, PNISR, PNPLA2, POLD4, POLR2A, POLR2E, POLR2K, POLR2L, POMP, PPA1, PPDPF, PPIA, PPIB, PPM1K, PPP1CA, PPP1CB, PPP1R12A, PPP1R15A, PPP1R16B, PPP1R18, PPP1R2, PPP2R5C, PPP3CC, PPP4C, PRDM1, PRDM2, PRDX1, PRDX6, PRELID1, PRF1, PRKACB, PRKAR1B, PRKCB, PRKCH, PRKCQ, PRKX, PRMT1, PRMT2, PRNP, PRP4K, PRPF40A, PRPF8, PRR7, PRRC2B, PRRC2C, PRSS23, PSAP, PSIP1, PSMA1, PSMA7, PSMB8, PSMB9, PSMC5, PSME1, PSTPIP1, PTBP3, PTDSS1, PTGER4, PTMS, PTP4A1, PTP4A2, PTPN1, PTPN18, PTPN2, PTPN22, PTPN4, PTPN6, PTPN7, PTPRC, PTPRCAP, PTPRE, PUM1, PUM2, PXN, PYHIN1, R3HDM4, RAB18, RAB1B, RAB24, RAB29, RAB5C, RAB5IF, RAB8B, RABAC1, RABGAP1L, RAC1, RAC2, RACK1, RALGAPA1, RALGDS, RANBP2, RAP1A, RAP1B, RAP2B, RARA, RASA2, RASA3, RASAL3, RASGRP2, RASSF1, RASSF5, RB1CC1, RBBP4, RBIS, RBL2, RBM25, RBM33, RBM38, RBM39, RBM4, RBM5, RBM8A, RBMS1, RCAN3, RCC1, RCSD1, REEP5, REL, RELA, RELB, RESF1, RETREG1, REX1BD, RFTN1, RGCC, RGS1, RGS10, RGS2, RGS3, RHBDD2, RHEB, RHEBL1, RHOA, RHOB, RHOF, RHOG, RHOH, RIC8A, RICTOR, RIF1, RIGI, RILPL2, RIN3, RING1, RIOK3, RIPOR2, RNASEH2B, RNASET2, RNF11, RNF115, RNF125, RNF138, RNF149, RNF166, RNF181, RNF19A, RNF213, RO60, ROCK1, ROMO1, RORA, RPIA, RSBN1L, RSL1D1, RSRP1, RTKN2, RTN4, RTRAF, RUNX3, S100A10, S100A11, S100A4, S100A6, S100B, S1PR1, S1PR4, S1PR5, SAFB2, SAMD3, SAMHD1, SAMSN1, SAR1A, SARAF, SASH3, SAT1, SATB1, SCAF11, SCML4, SCP2, SDCBP, SDF2L1, SDF4, SDR39U1, SEC11C, SEC61B, SEC61G, SEC62, SECISBP2, SEL1L, SELENOH, SELENOK, SELENOS, SELL, SELPLG, SENP6, SERBP1, SERF2, SERINC1, SERINC5, SERP1, SERTAD1, SESN3, SETD2, SETX, SF1, SF3B1, SFPQ, SFSWAP, SFXN1, SGTB, SH2D1A, SH2D2A, SH3BGRL3, SH3BP5, SH3GLB1, SH3YL1, SHMT2, SINHCAF, SIPA1, SIRPG, SKAP1, SKIL, SKP1, SLA, SLA2, SLBP, SLC20A1, SLC25A3, SLC25A39, SLC25A5, SLC25A6, SLC2A3, SLC38A1, SLC38A2, SLC3A2, SLC44A2, SLC4A10, SLC71A1, SLC75A1, SLC7A5, SLFN5, SMAP2, SMARCA2, SMARCA5, SMARCE1, SMCHD1, SMDT1, SMG1, SNRK, SNRNP200, SNRNP70, SNRPD2, SNRPE, SNRPF, SNRPN, SNX9, SOCS1, SOCS3, SOD1, SOD2, SORL1, SOX4, SP100, SP110, SP140, SPCS3, SPINT2, SPN, SPOCK2, SPON2, SPPL2A, SPSB3, SPTAN1, SPTBN1, SPTY2D1, SQSTM1, SREK1, SRGN, SRP9, SRPRA, SRRM2, SRRT, SRSF11, SRSF2, SRSF3, SRSF4, SRSF7, SRSF8, SS18L2, SSBP1, SSBP4, SSH2, SSR3, SSR4, ST13, STAM, STAT1, STAT3, STAT4, STAU1, STING1, STK10, STK17A, STK17B, STK38, STK4, STMN1, STMN3, STOM, SUCLG2, SUN2, SUPV3L1, SURF4, SUSD3, SYAP1, SYNE1, SYNE2, SYNGR2, SYNRG, SYTL2, SYTL3, TACC1, TAF9, TAGAP, TAGLN2, TANK, TAOK3, TAP1, TAPBP, TBC1D10C, TBCA, TBCB, TBX21, TC2N, TCF25, TCF7, TENT5C, TERF2IP, TESPA1, TFAM, TFDP2, TGFB1, TGFBR2, TGFBR3, TGOLN2, THEM4, THEMIS, THRAP3, THYN1, TIGIT, TIMM13, TIMM9, TIMP1, TIPARP, TKT, TLE1, TLE4, TLE5, TLK1, TLN1, TM2D3, TMBIM1, TMC8, TMED2, TMED5, TMED9, TMEM106B, TMEM109, TMEM123, TMEM14C, TMEM204, TMEM230, TMEM243, TMEM256, TMEM263, TMEM50A, TMEM9B, TMF1, TMIGD2, TMSB10, TMX4, TNF, TNFAIP3, TNFAIP8, TNFRSF1B, TNFRSF25, TNFRSF4, TNFSF8, TNIK, TNIP1, TNKS2, TNRC6B, TOB1, TOMM22, TOMM7, TPM3, TPM4, TPP2, TPR, TPST2, TPT1, TRABD2A, TRADD, TRAF1, TRAF3IP3, TRANK1, TRAPPC6A, TRAT1, TRIM22, TRIM26, TRMT10C, TRMT112, TRPC4AP, TSC22D3, TSC22D4, TSEN54, TSHZ2, TSPAN14, TSPAN32, TSPO, TSPYL2, TSTD1, TTC14, TTC17, TTC3, TTC39C, TTN, TUBA1A, TUBA1B, TUBA4A, TUBB, TUBB4B, TUT4, TWF2, TXK, TXN, TXN2, TXNIP, TXNL4A, TYROBP, UAP1, UBA52, UBAC2, UBB, UBC, UBE2B, UBE2D2, UBE2E3, UBL3, UBL7, UBR4, UBTF, UBXN4, UCP2, UGP2, UHMK1, UPF3A, UQCRB, UQCRH, USP10, USP11, USP15, USP3, USP34, USP36, USP47, UTRN, UXT, VAMP5, VCP, VDAC1, VIM, VOPP1, VPS13C, VPS37B, WDR1, WDR83OS, WHAMM, WIPF1, WNK1, WSB1, XBP1, XRN1, YARS1, YBX1, YBX3, YIPF5, YPEL2, YPEL5, YWHAB, YWHAQ, YWHAZ, YY1, ZAP70, ZBED11, ZBP1, ZBTB1, ZBTB16, ZBTB38, ZBTB7A, ZC3H12A, ZC3H13, ZC3H7A, ZC3HAV1, ZEB1, ZEB2, ZFAND1, ZFAND5, ZFC3H1, ZFP36, ZFP36L1, ZFP36L2, ZFR, ZNF101, ZNF22, ZNF276, ZNF292, ZNF331, ZNF428, ZNF644, ZNFX1, ZRANB2, ZYX
Column: 12915_2025_2484_MOESM3_ESM.xlsx-DEGs_Celltype_Tc-Unnamed_1

Genes (69): BACH1, BACH2, BCL11B, BHLHE40, BPTF, CHD2, CREM, ELF1, EOMES, EP300, ETS1, ETV3, FOS, FOSB, FOSL2, FOXJ3, FOXP1, GABPB1, HIF1A, HIVEP1, HMGA1, HSF1, HSPA5, IKZF1, ING4, IRF1, JUN, KDM5A, KLF10, KLF6, KLF7, KMT2A, LEF1, MAF, MAFF, MAX, MYC, NFATC2, NFKB2, NR3C1, PHF8, POLR2A, PRDM1, REL, RELB, REST, RUNX1, RUNX3, SIN3A, SMARCA5, SP4, STAT2, STAT3, STAT4, SUPT20H, TAF1, TBX21, TCF7, TF, TFAP4, THAP1, THRA, YBX1, ZEB1, ZNF217, ZNF274, ZNF281, ZNF32, ZNF460
Column: 12915_2025_2484_MOESM5_ESM.xlsx-regulonTargetsInfo-The_information_of_TFs-targets_from_all_regulons

Genes (2016): AAK1, AAR2, AASDHPPT, ABCF1, ABHD10, ABHD14B, ABHD17A, ABHD3, ABI1, ABI3, ABLIM1, ABRACL, ABRAXAS1, ABT1, ABTB1, ACAP1, ACIN1, ACP1, ACTG1, ACTN1, ACTN4, ACTR2, ACTR3, ADAM10, ADAM17, ADAM8, ADAR, ADCY7, ADD1, ADD3, ADGRE5, ADGRG1, ADH5, ADIPOR2, ADPRM, ADRB2, ADSS2, AFF1, AGGF1, AGO2, AGO3, AGPAT4, AGPAT5, AGPS, AGTPBP1, AHCTF1, AHCY, AHNAK, AIF1, AIMP1, AIP, AK5, AK6, AKAP13, AKAP9, AKNA, AKTIP, ALDOA, ALKBH2, ALKBH7, ALOX5AP, AMBRA1, ANAPC15, ANAPC16, ANK3, ANKRD11, ANKRD12, ANKRD17, ANKRD36, ANKRD36B, ANKRD44, ANKRD49, ANKRD55, ANKZF1, ANO6, ANP32A, ANP32B, ANXA1, ANXA2, ANXA2R, ANXA5, AOAH, AP1G1, AP2B1, AP3B1, AP3M2, APBA2, APBB1, APBB1IP, APC, APH1A, APLP2, APMAP, APOBEC3G, APOL6, APP, APRT, ARAP1, ARAP2, ARB2A, ARFGAP3, ARFGEF1, ARGLU1, ARHGAP12, ARHGAP25, ARHGAP30, ARHGAP45, ARHGAP9, ARHGDIB, ARHGEF1, ARHGEF3, ARHGEF6, ARHGEF7, ARID1B, ARID4A, ARID4B, ARID5B, ARIH1, ARL14EP, ARL4C, ARL6IP4, ARMH1, ARPC2, ARPC5L, ARRB2, ARRDC2, ARRDC3, ASB8, ASCC3, ASH1L, ASNSD1, ASXL1, ASXL2, ATAD2B, ATF4, ATF7IP, ATF7IP2, ATG14, ATG2A, ATM, ATOSA, ATP11B, ATP1B3, ATP2A3, ATP2B4, ATP5F1A, ATP5F1C, ATP5F1D, ATP5F1E, ATP5MC1, ATP5MC2, ATP5MC3, ATP5MG, ATP5MJ, ATP5PD, ATP5PF, ATP5PO, ATP6V0D1, ATP6V1B2, ATP6V1G1, ATP8A1, ATP9B, ATRAID, ATRX, ATXN1, ATXN7, ATXN7L3B, AURKAIP1, AUTS2, B3GNT2, B4GALT1, BACH1, BACH2, BAZ1B, BAZ2A, BBC3, BCAS4, BCL11B, BCL2, BCL2L11, BCOR, BET1L, BEX2, BEX4, BFAR, BHLHE40, BIN1, BIRC2, BIRC3, BIRC6, BLOC1S4, BLTP1, BLTP2, BLVRB, BMAL1, BMS1, BNIP3, BOD1L1, BPTF, BRCC3, BRD2, BRI3, BRIX1, BSDC1, BSG, BTAF1, BTBD1, BTBD9, BTF3, BTF3L4, BZW1, BZW2, C12orf57, C12orf75, C18orf32, C19orf53, C1QBP, C1orf162, C1orf21, C8orf33, CACYBP, CALM1, CALM2, CALR, CAMK4, CAPN2, CAPN7, CAPRIN1, CAPZA1, CAPZB, CARS1, CASC3, CAST, CBLB, CBX3, CBX5, CCAR1, CCDC107, CCDC12, CCDC57, CCDC66, CCDC88C, CCDC91, CCDC93, CCL28, CCL4, CCL4L2, CCL5, CCM2, CCND2, CCND3, CCNG1, CCNH, CCNI, CCNL1, CCNT2, CCR7, CCS, CCSER2, CCT4, CCT8, CD164, CD226, CD27, CD28, CD37, CD3E, CD48, CD55, CD58, CD6, CD63, CD74, CD8A, CDADC1, CDC14A, CDC37L1, CDC42, CDC42EP3, CDC42SE1, CDC50A, CDK12, CDK17, CDK5RAP2, CDKN1B, CDKN2AIP, CDR2, CEBPZOS, CELF1, CELF2, CEMIP2, CENATAC, CENPC, CENPK, CEP120, CEP350, CEP57, CEP68, CEP78, CEP85L, CEP95, CERK, CFAP36, CFLAR, CHCHD10, CHCHD2, CHCHD7, CHD1, CHD2, CHD3, CHD4, CHD6, CHD8, CHMP3, CHMP7, CHP1, CHST12, CHURC1, CIRBP, CLASP1, CLASP2, CLEC11A, CLEC2B, CLIC1, CLIC3, CLINT1, CLIP1, CLK1, CLK3, CLK4, CLN5, CLNS1A, CLTC, CMC1, CMC2, CMIP, CMPK1, CMSS1, CMTM7, CMTM8, CNBP, CNOT2, CNOT4, CNOT6L, CNOT7, CNST, COA5, COA6, COL6A2, COMMD6, COP1, COPA, COPB2, COPE, COPS5, CORO1A, COX14, COX19, COX4I1, COX6A1, COX6B1, COX6C, COX7A2, COX7A2L, COX7B, COX7C, COXFA4, CPD, CPSF6, CPT1A, CRBN, CREBBP, CREBRF, CREBZF, CRELD2, CREM, CRK, CRLF3, CRTC3, CSDE1, CSGALNACT1, CSGALNACT2, CSNK1D, CSRNP1, CST7, CTC1, CTDSPL2, CTPS1, CTSC, CTSW, CUL2, CUL5, CUTA, CUTC, CWC15, CXCR3, CXCR4, CYBA, CYFIP2, CYLD, CYTH1, CYTH4, CYTIP, DAD1, DAP3, DAZAP2, DBI, DCAF10, DCAF16, DCAF8, DCK, DCTN3, DDHD1, DDI2, DDIT4, DDT, DDX17, DDX18, DDX39B, DDX3X, DDX3Y, DDX5, DDX50, DDX6, DENND2D, DENND3, DENND4A, DENND6A, DENR, DERL1, DGKA, DGKD, DGUOK, DHPS, DHRS3, DHRS4L2, DHX15, DIAPH1, DICER1, DIDO1, DIP2A, DIP2B, DIS3, DIS3L2, DMAC1, DMTF1, DNAJA1, DNAJB11, DNAJB6, DNAJC1, DNAJC19, DNAJC3, DNAJC30, DNAJC4, DNM1L, DOCK10, DOCK11, DOCK2, DOCK8, DOK2, DPEP2, DPH5, DPYD, DRAM2, DRAP1, DUSP1, DUSP10, DUSP2, DYNC1H1, DYNC1LI2, DYNLT1, DYRK1A, EAPP, EDEM3, EDRF1, EEA1, EEF1A1, EEF1B2, EEF1D, EEF1E1, EEF1G, EEF2, EEIG1, EFHD2, EFR3A, EFTUD2, EHD4, EHMT1, EIF1, EIF1B, EIF2A, EIF2D, EIF2S2, EIF2S3, EIF3A, EIF3D, EIF3E, EIF3F, EIF3G, EIF3H, EIF3I, EIF3K, EIF3L, EIF3M, EIF4A2, EIF4B, EIF4EBP1, EIF4EBP3, EIF4G1, EIF4G2, EIF4H, EIF5A, EIF5B, ELF1, ELK4, ELL, ELL2, ELMO1, ELP2, EMB, EMD, EMG1, EML4, EMSY, ENC1, ENOSF1, ENTPD4, EOMES, EP300, EP400, EPB41, EPC1, EPC2, EPHA4, EPHX2, EPS15, ERAP1, ERC1, ERCC5, ERCC6L2, ERGIC2, ERH, ERN1, ERP29, ESD, ESYT1, ETFB, ETFRF1, ETS1, ETV3, EVL, EXOC1, EXOC8, EXOSC5, EXOSC8, EZR, F2R, FAAH2, FAF2, FAM107B, FAM117B, FAM120B, FAM13B, FAM168B, FAM177A1, FAM199X, FAM32A, FAM53B, FAM91A1, FAR1, FASTK, FASTKD4, FAU, FBL, FBLN7, FBXL20, FBXL3, FBXO7, FBXW11, FBXW2, FCGR3A, FCGRT, FCMR, FDFT1, FDX1, FGD3, FGFBP2, FHIP2A, FHIT, FIS1, FKBP11, FKBP1A, FKBP2, FKBP5, FLNA, FLT3LG, FNBP1, FNDC3A, FNIP1, FNTA, FOS, FOSB, FOSL2, FOXJ3, FOXN2, FOXP1, FRYL, FTH1, FTL, FUS, FXYD5, FYB1, FYCO1, FYN, FYRD1, G3BP1, GABARAP, GABARAPL1, GABPB1, GADD45GIP1, GALC, GALM, GALT, GAMT, GAPDH, GATAD2B, GBF1, GBP4, GCC2, GCH1, GCN1, GDAP2, GDE1, GFPT1, GGA2, GGPS1, GGT7, GIGYF2, GIMAP1, GIMAP2, GIMAP4, GIMAP5, GIMAP7, GIT2, GK5, GLG1, GLIPR1, GLS, GLTP, GMFG, GMIP, GNA13, GNAI3, GNB2, GNG2, GNG5, GNL3, GNLY, GOLGA4, GOLGA8A, GOLGA8B, GOLGB1, GON4L, GPATCH2L, GPATCH8, GPCPD1, GPR137B, GPR155, GPR65, GPSM3, GPX1, GPX4, GRAMD1A, GRAP, GRAP2, GRIPAP1, GRK5, GRSF1, GSK3B, GSPT1, GSTM2, GTF2A1, GTF2A2, GTF2H1, GTF2I, GTF3A, GTF3C1, GTF3C6, GTPBP1, GTPBP10, GUK1, GYG1, GYPC, GZMA, GZMB, GZMH, GZMK, GZMM, H1-2, H1-3, H1-4, H2AC25, H2AC6, H2AX, H2AZ1, H2AZ2, H2BC18, H3-3B, H4C3, HABP4, HAPSTR1, HAUS4, HAX1, HBP1, HDAC4, HDAC7, HEATR1, HEBP1, HECA, HERC1, HERC3, HERC4, HERPUD1, HEXIM1, HIF1A, HINT1, HIPK3, HIVEP1, HIVEP2, HLA-A, HLA-B, HLA-DPA1, HLA-DPB1, HLA-DQA1, HLA-DQB1, HLA-DRA, HLA-DRB1, HLA-DRB5, HMBOX1, HMGA1, HMGB1, HMGN1, HMGN2, HMGXB3, HNRNPA0, HNRNPA1, HNRNPA2B1, HNRNPDL, HNRNPH1, HNRNPH2, HNRNPK, HNRNPLL, HNRNPU, HNRNPUL1, HOPX, HP1BP3, HSD17B11, HSF1, HSF2, HSP90AA1, HSP90B1, HSPA5, HSPA8, HSPB1, HSPD1, HSPH1, HTT, HUWE1, HYOU1, IARS1, ICAM2, ICE1, ID2, IDI1, IDS, IER2, IER5, IFI16, IFITM1, IFNAR1, IFNAR2, IFNGR1, IFNGR2, IFRD1, IGBP1, IGSF8, IKZF1, IKZF3, IL10RA, IL16, IL17RA, IL21R, IL2RB, IL2RG, IL32, IL6R, IL6ST, IL7R, ILF2, ILF3, ILKAP, IMMP2L, IMP3, IMPDH2, INF2, ING4, INO80, INO80D, INPP4B, INPP5D, INTS12, INTS6, IPCEF1, IPO7, IQGAP1, IQGAP2, IREB2, IRF1, IRS2, ISCA2, ITCH, ITGA4, ITGA5, ITGA6, ITGAL, ITGB1, ITGB2, ITK, ITM2B, ITPKB, ITPR1, ITPR2, IWS1, JAGN1, JAK3, JMJD1C, JMJD6, JMY, JOSD1, JPT1, JTB, JUN, KANSL1, KANSL3, KARS1, KAT6A, KAT6B, KAT7, KAT8, KBTBD2, KCNA3, KDM2A, KDM2B, KDM3A, KDM4B, KDM4C, KDM5A, KDM5C, KDM6A, KDM6B, KDM7A, KHNYN, KIAA0319L, KIDINS220, KIF13B, KIF20B, KIF21A, KIF21B, KIF2A, KLF10, KLF6, KLF7, KLHDC2, KLHL24, KLHL36, KLHL9, KLRB1, KLRD1, KLRG1, KMT2A, KMT2C, KPNA1, KPNA5, KRTCAP2, KTI12, KTN1, LAG3, LAMP2, LAMTOR3, LAMTOR4, LASP1, LAT, LAX1, LBR, LCK, LCOR, LCP1, LCP2, LDHA, LDHB, LDLRAD4, LDLRAP1, LEF1, LEMD3, LENG1, LENG8, LEPROTL1, LETMD1, LGALS1, LGALS3BP, LIMD2, LITAF, LMBR1, LMNA, LNPEP, LONP2, LPCAT1, LPGAT1, LPIN2, LRBA, LRCH3, LRRC58, LRRC8C, LRRC8D, LRRFIP1, LSG1, LSM5, LSM6, LSM7, LSR, LTA4H, LTB, LTN1, LUC7L2, LUC7L3, LYAR, LYPD3, LYPLAL1, LYRM9, LYST, MACF1, MAD1L1, MAD2L1, MADD, MAF, MAFF, MAGEF1, MAGEH1, MAGOH, MAGT1, MAL, MALSU1, MALT1, MAML2, MAN1A2, MAN2A1, MANF, MAP1LC3B, MAP2K3, MAP2K4, MAP3K1, MAP3K2, MAP3K8, MAP4, MAP4K2, MAPK1, MAPK14, MAPKAPK2, MAPRE2, MARF1, MARK3, MAT2A, MATK, MAX, MBNL1, MBP, MBTPS1, MCM3AP, MCOLN2, MCTP2, MCUB, MDH1, MDH2, MDM2, MDM4, MDN1, MED13, MED30, MEF2A, METRNL, METTL18, METTL5, MFNG, MGAT1, MGAT4A, MIA3, MICOS10, MIDN, MIF, MINK1, MITD1, MKKS, MKLN1, MLF2, MLLT3, MMADHC, MMS19, MNT, MOB1A, MON2, MORC3, MPC2, MPHOSPH8, MPHOSPH9, MPI, MPLKIP, MRPL10, MRPL13, MRPL18, MRPL20, MRPL23, MRPL33, MRPL38, MRPL41, MRPL44, MRPL45, MRPL49, MRPL51, MRPL54, MRPL57, MRPS16, MRPS18B, MRPS21, MRPS23, MRPS24, MRPS25, MRPS31, MRPS33, MRPS34, MRPS35, MSL3, MSN, MT1X, MTA2, MTERF4, MTFP1, MTIF3, MTOR, MTR, MTRFR, MVB12B, MVD, MX1, MYADM, MYBL1, MYC, MYCBP2, MYG1, MYH9, MYL6, MYO1F, MYO1G, MYSM1, MZF1, N4BP1, N4BP2L2, N4BP3, NAA16, NAA50, NACA, NAE1, NAP1L1, NAP1L4, NAPA, NAT9, NBEAL2, NBN, NBPF11, NBPF12, NBPF15, NCBP1, NCBP2, NCKAP1L, NCOA3, NCOR1, NDE1, NDFIP1, NDUFA12, NDUFB11, NDUFB4, NDUFB5, NDUFB9, NDUFC1, NDUFS2, NDUFS5, NECAP2, NEDD9, NEK1, NEK7, NEK9, NELL2, NF1, NFATC2, NFATC2IP, NFATC3, NFKB2, NFKBIB, NGDN, NHERF1, NIBAN1, NIN, NIPBL, NKG7, NKTR, NLRC5, NME2, NNT, NOG, NOL7, NOL8, NOL9, NOM1, NONO, NOP53, NOP58, NOSIP, NOTCH2, NPAT, NPC1, NPIPB5, NPM1, NR3C1, NR4A2, NR4A3, NSA2, NSD1, NSD3, NSF, NSMAF, NSUN2, NUAK2, NUCB2, NUCKS1, NUCLEOLIN, NUDCD2, NUDCD3, NUDT16L1, NUDT2, NUFIP2, NUMA1, NUP133, NUP153, NUP205, NUP214, NUP50, NUP98, OASL, OAT, OCIAD1, OCIAD2, OGA, OGT, OPA1, OPTN, ORAI1, ORMDL3, OSBPL7, OSBPL8, OSBPL9, OSER1, OTULIN, OXLD1, OXNAD1, P2RY10, P4HB, PA2G4, PABPC1, PABPC4, PACS1, PAFAH1B1, PAG1, PAICS, PAIP2, PAK2, PARP12, PARP14, PARP8, PASK, PATL2, PAXX, PCBP1, PCBP2, PCED1B, PCF11, PCIF1, PCM1, PCMTD2, PCNP, PCSK7, PDCD2, PDCD5, PDE12, PDE3B, PDE4B, PDE4D, PDIA3, PDIA6, PDK1, PDS5A, PDS5B, PDZD8, PELI1, PELI2, PERP, PET100, PEX11B, PEX39, PFDN2, PFDN5, PGAM1, PGAP2, PGK1, PGLS, PHACTR4, PHB2, PHC3, PHF12, PHF20L1, PHF3, PHF8, PHYKPL, PIGC, PIH1D1, PIK3C2A, PIK3C3, PIK3CA, PIK3CD, PIK3CG, PIK3IP1, PIK3R1, PIKFYVE, PIM2, PIP4K2A, PITHD1, PJA2, PKIA, PKN2, PLAAT3, PLAAT4, PLAC8, PLEC, PLEK, PLEKHA2, PLEKHA3, PLEKHB1, PLEKHB2, PLEKHF1, PMAIP1, PMPCB, PNISR, PNN, PNP, PNRC2, POLD4, POLR1D, POLR2A, POLR2C, POLR2J3, POLR3E, POM121, POM121C, POP5, PPA1, PPCS, PPDPF, PPIA, PPIB, PPIG, PPIP5K2, PPP1CA, PPP1R10, PPP1R12A, PPP1R14B, PPP1R15A, PPP1R16B, PPP1R2, PPP1R3E, PPP2R5A, PPP2R5C, PPP3CA, PPP4R3A, PPP4R3B, PPWD1, PRDM1, PRDM2, PRDX2, PREP, PREPL, PRF1, PRKAA1, PRKACB, PRKAR1B, PRKAR2A, PRKCA, PRKCH, PRKX, PRMT2, PRNP, PRP4K, PRPF3, PRPF8, PRR14L, PRR4, PRRC2A, PRRC2B, PRRC2C, PRSS23, PSEN1, PSIP1, PSMA1, PSMA7, PSMB3, PSMB8, PSMB9, PSMC3, PSMD6, PSMD8, PSME1, PSME3IP1, PSME4, PSMG2, PSMG4, PTBP2, PTBP3, PTEN, PTGER4, PTGES3, PTK2B, PTMA, PTOV1, PTPN22, PTPN6, PTPN7, PTPRC, PTPRE, PTPRJ, PTS, PUM2, PYCR2, PYM1, QTMAN, QTRT1, R3HDM1, R3HDM4, RAB22A, RAB27A, RAB29, RAB30, RAB33A, RAB3GAP1, RAB3GAP2, RAB5IF, RAB8B, RABGAP1, RABGAP1L, RABGGTB, RABL2B, RAC1, RAC2, RAD23A, RAD50, RALA, RALGAPA1, RALGAPB, RALGDS, RAN, RANBP2, RAP1GAP2, RAP2B, RAPGEF1, RAPGEF6, RARA, RASA3, RASAL3, RASGRP2, RASSF3, RB1CC1, RBBP6, RBCK1, RBIS, RBL1, RBL2, RBM12, RBM19, RBM25, RBM3, RBM33, RBM39, RBM43, RBM48, RBM6, RBM8A, RBMX, RBSN, RBX1, RC3H2, RCAN3, RCC1, RCOR3, RCSD1, RDH14, RECQL, REEP5, REL, RELB, RELCH, RELL1, RERE, RESF1, REST, RETREG1, RETREG3, RFTN1, RGL4, RGS10, RGS2, RHBDF2, RHNO1, RHOC, RHOF, RHOH, RIC1, RIC3, RICTOR, RIF1, RIN3, RIOK3, RIPK1, RIPOR2, RLF, RNF111, RNF115, RNF125, RNF138, RNF144A, RNF146, RNF149, RNF166, RNF168, RNF19A, RNF213, RNF216, RNF38, RNF40, RNGTT, RNPC3, ROCK1, RORA, RPRD1A, RPRD1B, RPRD2, RPTOR, RRBP1, RREB1, RRN3, RSF1, RSL1D1, RSL24D1, RSRC2, RSRP1, RTN4, RTRAF, RUBCN, RUNX1, RUNX3, RWDD3, S100A4, S1PR1, S1PR5, SACM1L, SACS, SAE1, SAFB, SAFB2, SAMD3, SAMD9, SAMHD1, SAMSN1, SAP18, SAP30BP, SARAF, SATB1, SBDS, SBNO2, SCAF11, SCAF4, SCAF8, SCML1, SCML4, SCYL2, SDCBP, SDCCAG8, SDHAF3, SDHD, SDR39U1, SEC11C, SEC16A, SEC22B, SEC31A, SEC61G, SEC62, SECISBP2, SECISBP2L, SEL1L, SELENOH, SELENOI, SELENOM, SELENOS, SELL, SELPLG, SEMA4D, SENP2, SENP6, SENP7, SERBP1, SERINC1, SERINC5, SERP1, SERPINB1, SERPINB9, SERTAD1, SERTAD2, SESN3, SETD1B, SETD2, SETD5, SETX, SF1, SF3A2, SF3B1, SF3B3, SF3B4, SFI1, SFPQ, SFXN1, SGF29, SGMS1, SGTB, SH2D1A, SH2D2A, SH2D3A, SH3BGRL, SH3BGRL3, SH3GLB1, SH3KBP1, SH3YL1, SHISAL2A, SIN3A, SINHCAF, SIPA1, SIPA1L1, SIRPG, SIRT2, SKAP1, SKI, SKIC3, SKIL, SLA, SLA2, SLBP, SLC10A3, SLC12A6, SLC16A3, SLC20A1, SLC25A45, SLC25A5, SLC30A7, SLC30A9, SLC35H1, SLC38A1, SLC38A2, SLC39A10, SLC44A2, SLC4A7, SLC6A6, SLC7A1, SLC7A5, SLC7A6, SLC8B1, SLFN12L, SLMAP, SMAD7, SMAP2, SMARCA2, SMARCA5, SMARCC1, SMC1A, SMC5, SMC6, SMCHD1, SMG1, SMG6, SMG7, SMIM20, SMPD1, SMPD4, SNN, SNRK, SNRNP200, SNRNP35, SNRPA, SNRPB, SNRPB2, SNRPD1, SNRPD2, SNRPE, SNRPF, SNRPG, SNRPN, SNU13, SNX13, SNX17, SNX9, SOD1, SORL1, SP110, SP140, SP4, SPAG9, SPART, SPATA13, SPEN, SPG11, SPINT2, SPN, SPNS1, SPOCK2, SPON2, SPPL2A, SPTAN1, SPTBN1, SPTY2D1, SQSTM1, SRA1, SRCAP, SREK1, SRGN, SRP9, SRPRA, SRRM2, SRRT, SRSF1, SRSF10, SRSF11, SRSF2, SRSF7, SSBP1, SSBP2, SSH2, SSU72, ST13, ST3GAL5, ST8SIA4, STAG2, STAMBPL1, STAT2, STAT3, STAT4, STAT5B, STK10, STK17B, STK38, STK4, STN1, STOM, STT3B, STX11, STX16, SUCLG2, SUDS3, SUMF2, SUMO1, SUMO2, SUN2, SUPT16H, SUPT20H, SUPT3H, SUPT6H, SUPV3L1, SURF4, SUSD3, SVIP, SYAP1, SYF2, SYNE1, SYNE2, SYNRG, SYPL1, SYT11, SYTL2, SYTL3, TAB2, TACC1, TACC3, TACO1, TAF1, TAF15, TAF2, TAF9, TAGAP, TAMM41, TAOK1, TASOR, TASOR2, TATDN1, TBC1D1, TBC1D10C, TBC1D2B, TBC1D4, TBCA, TBX21, TCAF2, TCEA3, TCEAL3, TCEAL8, TCF12, TCF25, TCF7, TCP11L2, TDG, TECPR1, TECR, TENT5C, TESPA1, TET2, TFAP4, TFRC, TGFB1, TGFBR2, TGFBR3, TGOLN2, THADA, THAP1, THAP5, THAP7, THEM4, THOC2, THOC3, THRA, TIAM1, TIPARP, TKT, TLE5, TLK1, TLN1, TM9SF3, TMA7, TMBIM1, TMBIM4, TMC8, TMED9, TMEM106B, TMEM123, TMEM128, TMEM131L, TMEM138, TMEM168, TMEM181, TMEM204, TMEM230, TMEM243, TMEM245, TMEM256, TMEM33, TMEM39A, TMEM41B, TMEM63A, TMEM80, TMF1, TMIGD2, TMPO, TMSB10, TMSB4X, TMX4, TNF, TNFAIP3, TNFAIP8, TNFRSF10A, TNFRSF1B, TNFSF8, TNIK, TNIP1, TNKS, TNKS2, TNPO1, TNRC6A, TNRC6B, TOMM20, TOMM22, TOMM7, TOPBP1, TOR1A, TP53BP2, TPP2, TPR, TPST2, TPT1, TRABD2A, TRAF1, TRAF3, TRAF3IP3, TRAF4, TRAF5, TRAK2, TRAPPC11, TRAPPC5, TRAPPC6A, TRAPPC8, TRAT1, TRIM26, TRIM44, TRIM56, TRIP12, TRMT1, TRMT61B, TRPC4AP, TRPM7, TSC22D2, TSFM, TSHZ2, TSPAN14, TSPAN3, TSPYL2, TSR2, TSTD1, TSTD2, TTC14, TTC17, TTC21B, TTC3, TTC32, TTN, TUBA1B, TUBA1C, TUBA4A, TUBB4B, TUT4, TUT7, TXK, TXNIP, TXNL1, TYK2, U2AF1L4, U2SURP, UAP1, UBA3, UBA52, UBAC2, UBAP2L, UBB, UBC, UBE2A, UBE2B, UBE2D2, UBE2D3, UBE2E1, UBE2I, UBE2N, UBE2O, UBE2S, UBE3A, UBQLN2, UBR1, UBR2, UBR4, UBR5, UBXN1, UCP2, UFL1, UGGT1, UGP2, UPP1, UQCRB, UQCRFS1, UQCRH, UQCRQ, URM1, USP14, USP15, USP16, USP22, USP3, USP34, USP37, USP38, USP47, USP48, USP9X, UTP18, UTP23, UTRN, UXT, VAMP2, VAPB, VCP, VCPIP1, VDAC1, VEZT, VIPR1, VIRMA, VMP1, VPS13A, VPS13B, VPS13C, VPS28, VPS37B, VPS39, VPS51, VPS8, VSIG1, WAC, WAPL, WASHC2C, WASHC5, WDFY2, WDR11, WDR43, WDR74, WHAMM, WNK1, WSB1, WWP1, XIAP, XPC, XPO1, XRN1, YBEY, YBX1, YIPF4, YLPM1, YPEL2, YTHDC1, YTHDC2, YTHDF3, YWHAG, YWHAQ, YY1AP1, ZBED11, ZBED5, ZBP1, ZBTB1, ZBTB10, ZBTB11, ZBTB20, ZBTB21, ZBTB25, ZBTB40, ZC3H12A, ZC3H15, ZC3H6, ZC3H7A, ZC3HAV1, ZCCHC7, ZDHHC20, ZEB1, ZEB2, ZER1, ZFC3H1, ZFP36, ZFP90, ZFP91, ZFTRAF1, ZFX, ZFYVE28, ZHX2, ZKSCAN1, ZNF101, ZNF106, ZNF107, ZNF14, ZNF141, ZNF148, ZNF160, ZNF217, ZNF22, ZNF263, ZNF267, ZNF273, ZNF274, ZNF292, ZNF302, ZNF32, ZNF33A, ZNF414, ZNF426, ZNF451, ZNF460, ZNF484, ZNF506, ZNF507, ZNF638, ZNF644, ZNF708, ZNF75A, ZNF766, ZNF880, ZNF91, ZNFX1, ZNG1A, ZNG1B, ZNHIT3, ZNRD2, ZRANB2, ZRSR2, ZSCAN18, ZZEF1
Column: 12915_2025_2484_MOESM5_ESM.xlsx-regulonTargetsInfo-Unnamed_1

Paper: PMC12822257 (part 1 of 2)
